Paper: PMC10123531 (part 7 of 9)
Gene lists read by software from the paper's tables and supplementary files (Rummagene). Names were converted to human gene symbols, whatever the organism studied; row order is not kept.

Column: NIHMS1874945-supplement-Table_S6.xlsx-SOX2_BCAT_cobound_peaks-Gene_Name
Caption: 0.001 and ns = not significant based on two-tailed Student’s t test. See also **Table S6**
Genes (2498): SMIM43, CST8, IGSF1, MOB4, ICE1, CAPZA3, TRH, DPYSL3, CACNA2D1, URB2, CCSER1, NLGN4Y, ZWINT, CDH19, LAMC3, TMEM135, PDE2A, MTHFD1L, EPB41, PKM, LDHD, PCARE, FGGY, SSB, DACT1, RYK, NEMP2, SHISA9, FAM151B, ENAH, SNTG1, PGCKA1, ITGA4, RBM20, RNF133, SAMD5, NUDT12, CDC50B, GADD45A, MAP3K21, NRXN3, PRR20D, CER1, FABP5, MUC3A, SRGAP1, CNTNAP5, GTSF1, TUSC3, NKAIN3, COLGALT2, LGALS8, MCHR1, LHFPL5, IGLL1, PIM2, PPARGC1A, ANO6, KCND2, ERI1, DNAJC7, CDC14A, TNNI3K, TGFBR3, SHISAL1, LAX1, ALDH3A2, SCD5, SPTBN1, NUP35, SLC37A3, ZFHX2, EXOC7, TFAP2D, SLC39A10, ADAMTS15, EDDM3B, DTL, MYC, NPY, RCC2, AMOTL2, ZNF638, GPRC5D, CADM2, CDH7, EDIL3, MCTP1, GSTO1, RORB, GRAMD2B, FAM209B, SLC35F6, RAD23B, CELF4, AKTIP, DLG1, TMEM250, RSU1, DLGAP4, ZNF343, OSTF1, WNT16, PTPN13, RUNX1T1, VWDE, PCSK5, HYDIN, TRPC7, LAIR1, KLHDC7A, ETV4, CHEK2, NEK10, MED4, WASHC3, CORO1C, MBNL1, KIF21A, AKNA, GHR, TIMD4, IBTK, XYLT1, TENT5B, ROR2, ZNF827, FAM53A, MUC15, RBM6, PPP1R3B, TTC29, PHACTR1, SPO11, DCP2, CLASP2, LRRIQ3, CPXCR1, TCF4, DSTYK, GPR3, FGD3, GLRA1, THOC2, LCA5, ZBTB38, WDR86, CPD, DCAF13, MDFI, ABCG2, MYO3B, ATPSCKMT, CECR2, PFKP, ITPKB, REV1, DCTN6, ETV6, SIAH3, WLS, ENOPH1, TMC1, XCL1, MTMR2, SMAD7, DAP, FKBP6, MAP3K3, TNIK, ALX1, SUCNR1, PLXNA2, RAD9A, KLHL29, FBXO33, PPP1R13L, C8orf88, MAGEB17, PECR, NAA60, NELL1, HSPG2, GNB1L, UGP2, OR4D9, MFGE8, GPR31, CDC14C, AFF2, PSEN1, OTOS, SLC22A2, IQCK, TMEM200B, STARD9, ZC4H2, PDE5A, MSGN1, TET1, PEBP4, TIAM1, TESPA1, NOCT, SEMA3A, NOTCH2, B3GALNT1, MYLIP, MYF5, S1PR3, ZC3HAV1, FGFRL1, STXBP6, PAPLN, C9orf85, ZFPM2, SHISA3, CD36, ZNF664, HTR1F, SIPA1L2, MCC, CHRM2, RAPH1, GABRP, KCMF1, LIMCH1, SLAMF7, WWC3, TEX44, PLEKHA2, LTBP1, CHST11, UNC13B, PCSK2, CHD9, RNGTT, LHFPL6, C15orf62, SVIL, TRIL, TRMT9B, RERE, WNT6, HS3ST4, MYO1E, NARS2, MPZL2, AFF1, ARSA, NODAL, CACHD1, SMIM18, ALDH1A2, RANBP17, ACO1, TPH2, FLRT3, IGFBP5, PLAC8L1, TMEM132E, TPO, PHIP, SND1, NHLH2, ANGPT2, GCNT1, GARIN6, HK1, GSX1, PSMA1, ZNF704, PIP4K2A, SYT1, ALDH1L2, AEBP2, ATRNL1, CDH13, SPSB4, CASP12, DAXX, RPH3A, EBLN2, DSEL, PIK3R3, CUX2, SH2D4B, COL11A1, IFITM1, SLC38A11, MYEOV, TRABD2B, LARS2, SLC35A2, CIB4, EMSY, AK4, LYPD1, ARHGEF38, RALYL, MOSPD1, TMIGD1, MUC4, DENND5A, SAXO6, HES7, GTF2H5, RGSL1, CYB5A, MTA3, PKDCC, FRMD1, TEX9, CTNNA1, PIM1, PRDM9, CDKN2AIP, CCDC150, ATP9A, MAPK10, DHCR24, CD300H, KCNK1, CBLN2, FBN2, COX7A1, PPP1R2C, VSTM2L, LRRC3B, PHF14, NCKAP1, ZKSCAN2, ASGR2, ANK2, PCDH10, KIFC3, PTPN20, MEP1A, PRSS48, NFE2, NOX3, LRRN3, MCM8, NMNAT3, NDUFS4, FSCN1, FAM89A, NTAQ1, FGD4, DYM, DEFB112, C10orf105, MGAT4C, FAM171A1, LEF1, CTSC, TTLL5, USP7, PIPOX, FOXO6, EOMES, C13orf42, NTMT1, RMND5B, PTPRR, MYH9, CCDC170, ABCA13, SP7, VAMP8, LRRC4C, SLC17A8, KLF5, CLEC7A, RIPK1, REXO2, VGLL2, ADGRG2, FAM204A, IRS2, SUMO1, SCN5A, CCDC196, PABPC4L, RERG, TVP23A, EYA4, ANK3, SALL3, IL17RD, NOTUM, ILDR1, NAA35, FCRL5, JCAD, PTPRZ1, ID3, AKAP19, MICU1, LEFTY1, ZFP30, CSGALNACT1, MEIS3, ST6GAL1, CP, CTBP2, SLIT2, RNASE4, SLC4A7, BTLA, GPR149, A4GALT, GRHL2, SPINK2, SLC1A1, CEP120, SOX5, IQGAP2, STIM2, NFKB2, MYO10, ZHX2, GSN, SGCD, SLC7A1, PCDHAC2, YAE1, KCNA4, NR6A1, ARL4A, TRIM29, REST, ZFHX3, BAZ1B, ADGRL1, RASGEF1C, PARVG, GFPT2, NBEA, BCL9L, GPAT3, MFAP3, HSBP1, AUTS2, PPP1R16B, PHACTR3, PPP1R16A, SLCO4C1, CXCL14, VCAN, FAM9B, MYRFL, ZNF462, ELP6, SLC22A23, SP8, RAB31, ALG9, SOX11, ZDHHC14, ALOX15B, FERD3L, IQSEC1, ZFP42, STEAP1B, STK31, WWTR1, SEMA6D, CLCN5, PDHB, RBFOX1, COL1A2, PHLPP2, MTHFD1, SFXN1, FERMT2, TP53, SMIM30, RORA, RAP2A, NRP2, BCL11A, KRTAP3-1, PAQR5, TEX13C, MACROH2A1, CCDC90B, HOXD12, GATA4, AGMO, MTX2, ACSM1, SSBP3, CPA6, CSAD, CDH8, DNAH5, PARD3, PRLHR, CCDC190, SERPINE2, PINK1, UBE3A, CPEB2, HESX1, DPPA4, LGR6, NCAM1, INSYN2B, IFNK, RTL3, POLR3C, LRRC1, TCF7L1, FOXD1, DPP10, ATP5MC3, GPR21, DCC, ZFP64, RUVBL1, HDGF, IMPG1, KCNMB3, CHAC2, INSM1, C7, ASS1, TRIP10, WWOX, NEDD4L, ZNF385A, PREX2, PCDH9, SEC14L1, ARHGEF37, TMEM154, MTUS2, C10orf90, ST8SIA2, CSNK1G3, EXOC6, TGFBR2, ATL2, CEMIP2, RGS10, GMCL2, IER5L, SLC16A12, PKIA, LMAN1, SH3BP4, FBXL4, PAPOLG, CSTPP1, SHTN1, DDX43, PAQR3, STX2, FAM133A, ANKRD7, TMEM61, PCMTD1, SHISAL2B, TLE3, CDK5RAP2, KRT18, SPIRE1, TSHZ3, FGF19, ARHGEF16, EIF2AK1, CATSPERE, KCNIP4, STK3, ENKUR, SNX9, MAGEB10, ME1, SLC7A9, FOXP1, MAST4, ARF3, COA8, EHMT1, CHD1L, SPIN1, MN1, GSS, MAF, MMS19, FBXO32, CRTAM, SLC36A4, BMPER, SEC24B, UGT8, EPHA5, ASTN2, STK32B, SEC23IP, STRA8, RSPO2, FMOD, ANKRD1, CLXN, DIO2, PPM1H, KMT2A, SOX3, TUT7, BNC2, CCDC88C, PLXNA1, HEMK2, MYSM1, LYSMD2, QTMAN, XIRP1, FRZB, RAVER2, DNASE1L3, RGS17, NRN1, CNTNAP4, KCNH8, ANKRD55, LHX4, ZC3H12B, TXNDC5, TUG1, TNFSF8, SLC2A14, CST9, ANGPTL2, DAB2IP, GSAP, KRR1, STARD8, MACF1, LDLRAD1, CNNM1, COL6A3, UGT1A5, NOD1, ADGRG7, FAM167A, SUCLA2, FAM25A, DLG2, TRHR, SLAMF1, LRAT, CST1, SH2D6, ARX, PPP1R2, FOXB1, TMEM67, VAT1L, NCR1, RNF112, RPTOR, KRTDAP, FAM9C, SH2B2, WSCD2, UTP6, FUT9, DNAH6, SORBS1, FGF1, C9orf72, TNS3, GRAMD2A, ERG, LMF1, SUFU, RAD51B, MXI1, HS3ST5, GCSAM, ACTN4, USP28, GAPVD1, AMN1, ESRRB, PARD3B, GC, PCSK1, GZMB, ERCC6L2, DUSP6, NBAS, PSMD9, WNT11, VANGL1, GBA3, GRK3, SMIM12, PACSIN2, NR1I2, ZNF675, SERPINB9, SMIM32, ATP6V1G1, CSMD1, CHN2, NWD2, TMEM158, TENM2, CLRN1, PSTPIP1, TCIM, CPHXL, GCNT2, ACTR3, NR2F2, IMMP2L, LRATD2, CCSER2, SC5D, SUPT20HL1, ECT2, AKR1D1, FAM169A, ADRA2C, NUAK2, GALNT7, ZCCHC13, AGK, KIF3B, GLI2, ARHGAP10, TACR3, HDAC2, INTS10, CLDN17, RCN1, TBXT, VCX3B, MELK, SLC41A3, ZFP36L2, MINAR1, CCDC179, FGF12, THBS2, CALD1, CHST1, VRTN, KDM2B, BEND4, CMC1, LIN28A, AQP4, USH2A, SRSF6, TXNL1, ZBTB8B, ACVR1, PNRC1, PARVA, CMC2, PRM1, LYPD6B, SRSF4, RPL39, KRT74, PRRC2C, IL4R, TBC1D2, SMOC2, NLRC3, RFFL, CUEDC1, SPRED2, L1TD1, SCHIP1, CAVIN4, ZNF431, MBNL2, ZNF280D, FAM222A, CLDN3, EPHB6, EIF4ENIF1, CSK, RPS6KA2, ZNF407, MIS18BP1, BOD1L1, SMARCA2, TFPI, ABHD12B, UGT2B4, TAF9B, MOS, LIG4, EIF3K, SEZ6, ATP6V1C1, LBH, KCNJ6, EPHA6, TMEM64, CLMN, VIT, ICOS, ZNF25, SULF2, MPPED2, AGGF1, GPRIN3, DSCAML1, ATG7, MRS2, CLDN23, INSC, RAP1B, SLC35D4, PODXL, IL23A, DOCK10, AKT3, CFAP20DC, TMEM184B, GNB1, CRIM1, LSM6, POLR2M, PTRHD1, DNAJA2, GOT2, SLC35D3, PPP1R15B, CDH18, CCZ1B, RBM46, C11orf58, KLHL1, OCA2, BMP2, MAD1L1, CAMKMT, CRYL1, ACSL4, RIMKLA, IL1RAPL1, POLI, SMAD3, ZNF292, AFAP1L2, KANK4, TRIP4, SATB2, TMEM212, KDM4C, DDX10, ABCB5, CA8, STOX1, GPC4, EFEMP1, ZNF268, ZNF532, CITED1, TRAF6, RNASE10, LYG2, VCX, MLLT3, SMKR1, FGF3, MVB12A, IGF2BP2, C1QTNF3, PMAIP1, EXT1, OAF, PPP6R3, ZNF436, TARS1, ZNF461, FEM1B, TNFRSF19, TLL2, NRXN1, FOXJ3, ZNF18, OPRM1, HOXB1, UBE2U, RNF24, ARHGAP21, SLC46A3, RAB4A, SERBP1, ZNF423, KDM1B, EFNA5, GABARAPL2, LRFN2, RHOBTB3, NAT2, TP53BP2, DLC1, CHPT1, MESP1, SCIMP, ETS2, RHO, ITGB2, POFUT3, EPHA3, UQCRFS1, KCNN2, CFAP210, FERMT1, STK4, SLC39A8, MCF2L2, PLAAT4, NRROS, STRIT1, RAB11FIP2, CLIC5, C4orf51, TGIF2LX, CCBE1, UBE2E3, LYRM9, PRODH2, FAM47C, PTPRB, CCDC174, DGKH, ERICH2, P2RY1, HTR1B, WNT8B, ZNF568, KATNIP, PARVB, ENO1, EPHA7, TERF1, TGFBR1, RAPGEF2, GRIK4, CPSF6, MIXL1, CDX2, OR5AS1, GYPA, ITM2A, CBR4, EYA1, CYBRD1, SFR1, CAMSAP2, SESN3, JUP, BTBD2, CCDC85A, AGTR2, MEAK7, SERINC3, AKAP7, FXYD2, CCND3, GPR6, SLC2A1, ZNF814, KCNU1, ZNF202, ELMO1, H1-1, FOXE1, DYRK1A, KIF4B, LHX5, ARHGAP24, RAB11FIP1, NEUROG3, TRAF3IP2, MTFR1, PLPP2, SLC7A11, RFXAP, ANKRD50, C1orf105, PRICKLE1, MBNL3, GRIN2A, SPRY2, ZNF808, UBE2B, IFIT1, LRCH3, BCL2L14, ADGRV1, NKD1, PDE4C, CDH11, PHLDA1, TPCN2, PHLPP1, IL22RA2, SPG7, TRIB1, PAPSS2, HMGCLL1, FNDC3A, MEGF9, FBXO15, MAPK9, PTK7, DOCK5, BRINP3, CNPY1, PLXNC1, DOCK8, SATB1, ZAP70, IFNG, ASIC2, CNKSR2, CDH6, ALS2CL, LDLRAD3, MAP1LC3C, TFDP3, TMEFF2, MACROD2, TTC32, LINGO2, SMCO1, FAM124A, HTR2C, LMO1, FANCF, RPL39L, ATG4C, JAKMIP1, CHIC1, OLFM4, HCRTR2, RXFP2, PIF1, FHIP1A, SLC30A8, TMEM72, LMX1B, RCOR1, USP15, TBX22, PPP1R17, TCF20, OPN5, TLE4, STC1, GPR19, GRID2, ABCD4, RIC1, HSF2, LAMC1, WIPF3, MAP3K7CL, PDZRN3, TMEM225, BMP7, GLDN, B3GALT5, TUNAR, BTAF1, AKIRIN1, GRIA3, UBP1, PDCD6IP, PLAAT5, ARHGAP29, TYRP1, MCEE, RASEF, PIK3CB, ZNF43, EDAR, RASGEF1B, OSR1, KIAA0825, TMEM170B, PTCH2, PABPC5, FAM133B, SHANK2, SERTAD4, SMARCA1, VOPP1, RGMA, DPP4, STAM2, IL1RAP, FLNB, BUB3, MSMB, AKAP1, TUSC1, LALBA, SGPP2, USP6NL, STEAP4, SERPINB4, FGF13, HINT1, SLC35F1, TPGS1, SCAF4, PYHIN1, PTPRG, B3GNT2, VRK2, NTM, SYT10, MBP, C22orf42, ASAP1, GRB10, SPART, NKAIN2, OPRK1, PLEKHG6, FAM124B, HCN4, SCGB3A2, ROR1, GALNT3, SASH1, NEURL3, FSBP, TNS4, ZNF717, CT47B1, HOXB13, CRTAC1, ZNF600, PM20D2, MAPK8, EFNB2, DPPA5, PNPLA8, OR5T1, PROK2, SUSD1, MAOA, MAP3K8, CIMAP3, B4GALNT4, VPS37B, HMGA2, MIMS2, PROCR, UBAC2, ABCC6, LHFPL2, CD8B2, IFNAR2, DCTD, ZNF703, STT3B, ABCC2, SERP2, SEL1L3, SLC60A2, PREX1, PCLO, FAM47E, TTLL11, PURG, DLEC1, RESF1, SLC25A33, FZD2, FMNL2, ANKRD34B, WDR7, C14orf132, CACNA2D3, PLAGL1, CAMK1G, PA2G4, ARL6IP6, RBP1, PDHA2, FAAH2, PPIF, NDRG3, MTMR1, TTC8, CCDC57, RHBDL3, PDE9A, SLC14A1, APOA2, FARSB, CCNT2, BRF1, MMUT, APBB2, CD69, B4GALT4, ZSCAN2, SYNE1, RSPO3, BTRC, ARRDC3, NLGN1, DAB1, TRABD2A, DPH6, MC2R, STX17, PGM1, ZNF7, TRPM1, GMPS, SHB, RYR1, XIAP, NOTCH4, DRD2, NTN1, ASAP2, NFASC, TAF3, NIPA2, LATS2, TGIF2-RAB5IF, ZC3HAV1L, LRP2BP, DTNBP1, TMEM47, CNTN2, OR7E24, GTF2IRD1, KBTBD8, TMEM132D, OR13H1, STN1, PDE4D, ANKS1B, CCN2, SRCIN1, ILDR2, KLF4, HTR2A, CDH9, QTRT1, SLC6A2, PTH2R, ZC3H12C, FA2H, WNT3, TAX1BP1, SPATS1, LTO1, HPGDS, HEBP2, ATOH1, AIPL1, SESTD1, SP5, CCIN, HACD4, ZNF519, THSD4, IL7R, ZFAND3, C11orf91, P2RY12, CARM1, PMEPA1, F2RL1, C5orf63, NPAS3, RELL1, CLDN18, ARL6, COPZ1, TFB1M, EEF1E1, FBXW11, SLC9A9, PCDH7, DUSP10, YWHAQ, ARSI, FAM174B, CEACAM19, GARNL3, PRR15, NEDD9, LEPROT, BRI3, H1-7, ZNF460, RAB3C, MEF2A, XKR4, PAX5, CRYM, PTER, IRAK1BP1, GSTP1, MSX1, FIGNL1, DSG1, NCOR2, ADD2, PSKH2, HBG2, RFPL4B, CLPSL2, SORCS3, AXIN2, NELL2, AICDA, JARID2, TADA2A, CLEC19A, CDH22, SIL1, ADAMTS9, AKAP8, IRX1, GTF3C4, CNIH3, MORC3, AGPAT4, SPOPL, GRIP2, CR1L, TFAP2A, QKI, WBP1L, BCAR3, SVOPL, SLITRK1, CRACR2A, NSMAF, WSCD1, ENPP6, CBLL2, STX18, TCF7L2, GRIK1, FLT3, TLE6, HEY2, EPC2, SALL1, TSSK4, METTL24, NEFL, UNC5D, NEUROD4, FZD7, AP1B1, CRYBG2, VDAC2, PLPPR4, RASAL2, ZBTB40, DMRT2, ATP1A1, FGFR2, GFOD1, SYPL1, PIGV, CCND1, FAT3, ELP3, PEBP1, CDH1, CAAP1, NRF1, INO80D, CDCA7L, MAGEA11, BTNL3, EYS, ARID3A, NOL4, C17orf58, ADAMTS16, ANO5, TMEM74B, SLC30A3, TSPAN18, CIPC, HSD17B4, AUH, C1orf21, IPCEF1, PROK1, MAN1C1, PKHD1, TANK, DBX1, GJC3, TXNRD1, MAGEC2, ETS1, PRAG1, CST5, C11orf96, ZC3H11D, TMSB4Y, MYCL, LRFN5, RPRM, YAP1, SPOCK1, GPATCH2L, FAM170A, ZNF595, LYZL1, PAQR8, SLCO3A1, KRTAP21-3, LHX8, CHRNB4, B3GNT7, TRIM71, IPMK, LHFPL1, PDE1B, ZNF831, PRKX, TNFSF18, NOBOX, TLR4, SLC22A16, CBFA2T2, SERPINI2, SLC19A2, ARSF, NIBAN1, MEX3B, FGF10, FPR3, VSNL1, ZBTB10, DDAH1, TRIM24, CAB39L, HUNK, RIN3, PRSS56, NRIP1, SULT1C4, KIF2A, TRIM8, TLK2, PALM2AKAP2, TMCC1, CCDC93, BEX3, BTF3, BTG3, ADGRL2, PRUNE2, CSMD3, TSEN15, CLDN9, SCML4, SCYL3, ACOT8, TENT5A, PITX2, GSDMC, SPRY1, LAMA2, POM121L12, PIK3C2G, DST, OLA1, OCLN, PTPN1, JMJD1C, STAU2, NOX4, PTP4A3, CDK14, NRG1, C18orf54, CCDC71L, EXOC5, COMMD7, PRR16, SLC4A8, TRPM3, MSI2, SARAF, TAFA2, DUSP26, MYOD1, SLC6A15, NID1, ZNF518B, MSH6, COX18, CNTN5, RARB, TMEM143, TNFRSF9, DHFR2, MAGEB2, WWC1, SLC22A11, MID1, MRPS23, GNPDA2, GALNT15, SLC16A7, PLAC1, PCDHGC4, TEAD1, OPCML, APOBEC3F, SLC30A10, ABCC1, CEP350, RYBP, ZIC4, TCP10L, TLL1, ST8SIA4, AGPAT3, RIT2, CD82, NAP1L3, STUM, SNTA1, TMEM181, C2orf92, ADCY5, FBXO40, WARS2, MAGEB3, NRBF2, AP4E1, CDR2, DERL1, GJA5, CETN1, JAZF1, EOGT, DMD, CTNND2, ZBTB5, ELFN1, CHD6, MYO18A, SLC52A3, MBL2, LGSN, INTS3, BMP2K, PRELID2, EBF4, NRAP, ALPK2, ARFIP1, SCARB1, GCFC2, PCCA, CCDC9, CASZ1, MESP2, SFSWAP, ZNF649, IGFBP7, SPATS2L, DDX53, OR5AR1, IDH2, TPBG, PRIMA1, SNX30, GALNT17, PAK1, CDIN1, PABPC3, SEPSECS, LMNTD1, LCORL, CTNNA2, SPATA18, RPS13, SPATA13, TLX1, ZNRF2, GPAM, DHDDS, CDK18, IHH, TCF7, KIF2B, MACROH2A2, PIEZO1, FZD5, GNAI1, MANF, LMO7, USP1, CYP2S1, PLEKHG3, MYLK4, KIAA0513, MAGEB16, BLCAP, MYCT1, DKK1, FAF1, ANKH, HEATR5B, GSDME, FSTL5, GBX2, OGDHL, RNF43, BICD1, SEMA3E, TXN2, MAP2, BANF2, ATXN7L3B, ST6GALNAC5, SOX2, CD200, FOXK1, TSN, H3-5, GPR82, TRIM2, DMRTA1, PLD5, FAM53B, PTBP2, KLHL4, C6orf141, ZBTB16, IGSF3, CAMK2D, COTL1, TUBB2A, LRRC8D, NOS1AP, ROBO1, NSFL1C, MOK, ATP8A1, ZMYND8, DDX18, BTBD3, SMYD2, SEPHS1, TMEM33, STOX2, GGCX, LRP1B, SREK1IP1, GRIK3, ZNF281, ADRA1A, ZDHHC6, SP4, CD24, DYNC1H1, DAAM1, SAE1, IER5, KNDC1, TRAF4, CHCHD4, KCNK9, PAQR7, IRS1, NYAP2, NTRK2, XIRP2, CLINT1, STRBP, DMTN, TMPRSS11E, NOG, NAV2, CYP26A1, GAD2, DENND1A, SRRM3, ACTR2, RYR2, CD99L2, CERS4, RASL11B, BNIP3, SPATA4, GPR32, SUMF1, RBAK, TBL1X, BPIFB2, CRTC3, UNC5C, PYDC2, CUX1, PIEZO2, LRRC17, CRISPLD1, SLC7A8, URM1, SLC25A19, OVCH1, FAM81B, CARTPT, RAB27B, EEPD1, CPPED1, FOXO1, SLC61A1, DNAJB6, CGA, HS6ST2, KCNV1, KCNH7, HIGD1A, PJA2, TMEM17, DPEP1, PRG4, EPAS1, CDH12, SH2B3, GPR161, FAM120B, GREB1L, CMKLR1, ARG1, RIN2, STRA6, DUT, ARID3B, SCAMP1, MCFD2, PCDHGC5, INHBA, JDP2, DNTT, CSRP2, PTGDR2, ZDHHC21, TLR5, MORN3, ABCA12, CCDC63, ZDBF2, C16orf78, PYGL, GJA1, SLC2A3, ZNF397, GRIK2, PABIR1, IFNGR1, GAST, CDKL3, SDHAF3, EFHD2, PERP, ZNF804B, BEX4, DKK2, ENTREP1, CRABP2, SERINC5, PLAAT3, LRIF1, DCLK1, GEM, NRP1, FAM110B, LOXHD1, CLEC3A, PRPF38A, CBLN1, MPZL1, RAB38, SPMIP5, LAPTM4B, RPL10L, CTNNB1, DCN, SOD3, TRMT5, ANGPT1, CADPS, ZNF592, ADGRL3, CEACAM21, CRCP, GPC6, SERPINI1, CREB5, OSBPL6, SLC7A14, FBXL17, SPMIP2, WFDC3, CCDC112, ASRGL1, BASP1, EBF1, VPS50, RYR3, CDC42EP4, MRPS30, GRIA1, RAI1, WDR27, MTAP, PDE3A, LIMS1, PCDH15, PTPRO, HOPX, HGD, PRDM14, F11, EVX1, LMNB1, RASGRF2, INTU, DSE, ERCC4, GREB1, EXOC1, PTPRD, MTRES1, MAP9, ANK1, MTURN, PCBP3, ADIPOR2, CTNNA3, CITED2, AAGAB, ITCH, GIMAP5, RBMXL3, CIRBP, GRM4, ITGB1, SLC35G1, WDR75, SLC10A6, IFITM3, DACT2, RD3, CD180, COL13A1, COX20, ZNRF3, MTM1, KIAA1217, GPR39, CNGA3, PPFIBP1, SDR16C5, SCG2, TMEM260, ADAM18, TBC1D8, DAPK1, ZSCAN10, C1orf94, SCNN1A, CCDC117, PHC1, CDH4, MEI4, PHACTR2, HRH2, SLC2A11, RHBDF2, NCOA3, MYO5C, ST6GAL2, BUB1, S100A6, MYO18B, SCD, FKBP1A, BLOC1S2, DNAJC15, VENTX, FGF8, MCHR2, TIAM2, CALM2, PSEN2, SLC35F3, SCNN1B, CLDN4, IGFBPL1, FGF2, ETV5, PTPDC1, MAP3K4, AASS, IL1R1, NFU1, KCNB1, CPLX2, PHF2, ARHGAP42, GGACT, LHFPL3, UGGT2, RBM26, SNX13, NTMT2, POLN, FMN1, SPMIP10, ZNF860, MC4R, F13A1, LYRM2, BDNF, CSF2RB, PDLIM1, SRD5A3, CCNG2, PEX14, RAPGEF1, STK24, PRKCQ, CCDC169, RFK, XRRA1, TIPE3, TAS2R1, SLTM, APP, TENM4, FAM171B, HOXA1, ZMAT4, PHF3, ACSBG2, PDCL3, SOX6, CNKSR3, KLF7, EPHB1, FLT1, MYBPC1, DCAF4L2, RPS6KA6, SEMA4C, RFLNA, FMN2, PREP, GSG1L, VEZF1, ADGRF5, TMEM120B, LRMDA, PSMB1, PPBP, GRB14, IP6K2, ZNF536, ELAVL2, NEK7, OLFM3, FRA10AC1, SPOCK3, AGFG2, HMCN1, SLC41A2, CDCA2, ZNF496, CPM, DNMBP, RNF182, ATP12A, TXNDC2, ABCA4, GLS, COBL, CRYGB, MT1HL1, CLNK, ADAM2, HOXB3, KPNA1, BCL9, LRIG1, UBE2D2, TOP1, RUNX1, HAS3, SNRPN, CHAF1A, TCHP, SLC25A52, TTC39B, KLF6, ACTR3B, RTTN, PPP2R2A, CATSPER3, FBXL22, NKX1-2, EPHA4, SPMIP3, SAMD13, LEFTY2, MAP3K1, FAT1, ITGA6, ZNF277, HCN1, DGKK, TES, PLEKHB2, EML4, SH3RF3, ZNF701, NDST1, ADCY8, ADAMTS18, AXDND1, TYW3, SMYD3, GPR26, CCDC141, ASPNAT, ACTBL2, SDK2, PTP4A1, TKT, TLE1, ACTRT1, GABRG2, HEXB, ZSWIM6, COL4A5, BLTP3B, ZFP57, IVNS1ABP, ATXN7L1, SLC4A3, PDK1, NAA30, SLC6A7, SST, IZUMO1R, TMEM87B, MYOF, FHDC1, TSPAN5, CDKL5, PDLIM5, SH3GL3, WNT5B, TRUB1, JHY, COL4A3, ZNF90, SLCO2A1, SOCS3, NCALD, CHKA, EBF2, SLC6A6, FRAT2, NIM1K, ITSN1, SLC35F4, CYTH2, C7orf33, TXNL4B, ASPH, ALCAM, ZNF24, TFG, NR5A2, REG3G, CYP24A1, NMBR, RNLS, LAMC2, PEPD, PCDH8, HHAT, PALLD, ADA2, KIAA1549, SAG, CCL20, TSGA10, RIOK1, ENPEP, LARP1, MRPS15, SYNPR, ZBTB7C, SEZ6L, PLA2G2A, LBR, MYH15, SMIM23, FBP1, UTRN, NHSL3, KCTD16, FNDC5, CCDC182, BCOR, GORASP2, LEKR1, OPALIN, ASCC3, SLC14A2, DIXDC1, ITGB5, TEX101, TCF12, LDB2, CCDC6, DNAJB11, IL12RB2, HPSE, CIROZ, ADAM7, GALNT2, HABP2, RPN1, CSTF2T, SMURF1, DSC3, ARHGAP36, CRX, CA11, LUZP2, SNCG, MCF2L, MMP16, SH2D4A, DCAF8L1, PDGFA, SEMA3C, CHP2, MTCL1, FNDC3B, MSR1, OTX2, GAP43, WNT8A, THUMPD2, ZNF254, IFT56, TMPRSS5, SMIM3, VPS13A, PARN, CHMP1B, CCL26, DHRS7C, KCNA5, SPATA16, CD9, FYN, BLTP1, ZNF730, SUPT4H1, METTL16, FSHR, VWC2L, ARID1A, SLC4A2, OR10D3, TSGA10IP, RHOU, PAX2, ITLN2, GSE1, TLK1, RAB5C, REM2, NEURL1B, ACBD6, MDFIC, RBMS3, DSP, ZPLD1, UNC93A, CCDC92, CACUL1, AMOTL1, DHRS7B, TENM3, CABLES1, SLC40A1, CHSY3, MAD2L2, RPS6KC1, LZTFL1, UNC80, EPB41L2, ACADSB, ZNF611, CNTFR, RANBP3L, MYO1D, LARGE2, ADAMTS8, TBC1D30, MAGI3, DTNA, SKOR1, RHOV, SLX4IP, KCNS2, ISM1, MGST2, CNGB3, SLC7A5, BRINP1, ZNF578, FREM1, FH, HERC3, SNX16, STMN2, RRAGC, TIFAB, SHISA5, TOB2, CRIPTO, KIF5C, CSF1R, POU5F1, LRRFIP1, CRHR1, NPAS1, PLEKHM3, GFRAL, MEPE, PCDH11X, HS2ST1, FMO1, CXADR, SCAP, NRSN1, SREBF1, TMEM161B, SLAMF8, CHN1, DICER1, FHIT, ZNF648, OLIG3, LSR, SOX14, ZNF844, TRPS1, ANOS1, MYT1L, RASA1, ETV1, ZNF552, EPHA2, RAB11A, FLRT2, KDM4A, TSPEAR, CEP112, ALK, EIF3M, SORBS3, NRG3, PTGFRN, STPG2, SHC3, SLC25A48, B3GALT1, GBE1, MKLN1, NOL4L, KLRD1, NKIRAS2, ATF7IP2, IGDCC3, CFAP410, PTCHD4, COL2A1, DEFB132, FAM47A, PAX7, NPVF, MTMR8, KANK1, GLI3, IKZF3, MARCKS, CDKN3, MYBPH, IMMP1L, SIPA1L1, ZIC3, CDH2, IFRD1, CHRM5, CREM, MGST1, MRPL57, TNR, EEF1A1, RFX8, FBXO5, SLC20A2, OPTC, OOSP1, SFRP2, CUL2, DTWD1, TINAG, CDH20, CEP152, LGI1, LANCL1, NLRP3, NOVA1, JADE1, FGF6, DOCK2, RBBP6, GABRB3, RPE65, AGTPBP1, SYT6, CTSO, TSPYL5, MAP3K7, CFAP97, PLA2G2E, PHTF2, TRIM36, C10orf53, PRDM1, TFAP2C, KLF11, MED13, LPAR1, TBX3, THSD7A, LIMD1, GABRG1, RGS18, RIPOR2, KAZN, DAOA, SHROOM2, ARF1, SH3RF2, PXDN, TTC19, PCNX2, CD226, SOX13, OR10AD1, NAMPT, TEX51, PIWIL4, LRRN2, NAV3, CAST, LRRC4, YTHDC1, IER2, C8orf34, ESR1, VGLL4, NDUFV2, DNAH14, ARB2A, PPP1R12B, ZBTB17, SLC6A5, POU2F1, FOXI3, COL26A1, CWC22, FOXP2, SKA1, EIF4A2, UST, TM4SF19, ANXA1, TPK1, ITPR2, PDE11A, TMTC1, CNOT11, ADGRG6, DACH1, RTL9, BDKRB2, USP25, UBE2G1, MIOS, CHODL, PCDH11Y, MAP4K4, HAS2, PAM, TMTC2, BORA, ZNF487, CALCRL, SACM1L, YOD1, STX16, PIAS1, TET2, RHOB, MACC1, CAMTA1, MATCAP2, ODF1, CTNND1, TBC1D23, FBXO10, VDAC1, CAPZA2, CDYL, LRRC70, DKK4, WARS1, VASH2, GOPC, NEDD1, MSH2, CPXM2, PKP2, BCAS1, MINDY2, DLD, CAPN3, PARP11, ARSL, PAPPA, ST3GAL6, PTPN14, ACSL3, LIPC, ZNF608, FAT4, SYNE2, UMPS, CDX1, ACKR3, MED30, COMMD9, SLC34A2, NANOG, CARMIL1, DOK5, PPL, TACC2, APLNR, CAPN13, FGFR1, SFT2D1, ATP1A4, ELF2, IGF2BP1, KCNH5, HES3, CRISP1, IL10, LHPP

Column: NIHMS1874945-supplement-Table_S6.xlsx-SOX2BCAT_cobound_coreg-ADAMTS16
Caption: 0.001 and ns = not significant based on two-tailed Student’s t test. See also **Table S6**
Genes (115): TBX3, EDAR, ARSI, PCDHGC4, TEAD1, DCLK1, SPRY1, TSPYL5, TBXT, DNAJB6, CREB5, AGFG2, PIM1, STC1, GPR39, MBNL3, CDH11, MGST2, NKX1-2, LEFTY2, EOMES, LEFTY1, LMF1, SLC1A1, DPYSL3, COL6A3, BNC2, FAT4, PCDH10, DPEP1, FIGNL1, RIPOR2, TSHZ3, TRMT5, TMEM64, SERPINB9, JMJD1C, EVX1, TTC39B, PABPC4L, PHC1, ZNF436, DKK1, GATA4, TRIB1, TLE1, SCNN1B, SNCG, PREX1, DUSP6, APLNR, TET2, FAM53A, ZNF703, HERC3, HES3, PHLPP1, B3GALT5, IER5L, CDX2, NFE2, HOXA1, ST3GAL6, VASH2, EPHB6, ADCY8, DACT1, KLF4, GSN, KDM4A, VAT1L, MYO1E, PPFIBP1, MYC, MIXL1, FGFR2, CDX1, CIMAP3, NKD1, KANK4, RASAL2, WLS, CCBE1, TUSC1, SLC6A7, MSX1, LRRN2, NOTUM, MESP1, ANXA1, IGFBPL1, REM2, PTPRD, LEF1, NOCT, SOX2, TRPM3, NRP1, VAMP8, ETV1, KLF11, MAGEA11, PODXL, SCHIP1, SLC7A5, ALDH1L2, FZD2, TENT5B, FLT1, FABP5, CHODL, ADAMTS16, MCF2L, CCDC92, NTN1

Column: NIHMS1874945-supplement-Table_S6.xlsx-SOX2WTvsKD_DEgenes-Unnamed_0; NIHMS1874945-supplement-Table_S6.xlsx-SOX2WTvsKD_DEgenes-ensembl
Caption: 0.001 and ns = not significant based on two-tailed Student’s t test. See also **Table S6**
Genes (799): HRH3, FLT1, NECAB3, CATSPER2, ANPEP, COL4A5, KDM5A, AUTS2, ARID5A, HPGD, ZSCAN30, SFRP1, B3GNT7, RASAL2, PCDHGC4, ALDH1L2, CNTRL, RASGRF2, HLTF, NFASC, TTC19, LTBP3, RASGRP1, KCTD21, ETFRF1, GDNF, GALNT3, EDAR, MOB3C, STIM1, WBP1L, PRRT2, ALDH5A1, SNRPN, BCORL1, TRIM66, FLVCR1, PHLPP1, MARCHF3, SPP1, EFEMP2, MAEL, CUBN, USH1C, SERPINB9, CCDC71, GSN, PLIN5, SLC47A1, MYO1E, KCNN2, PCDHAC2, DKK1, JPH2, COL5A2, MAB21L4, PRRG1, TEDC1, MIXL1, NECAB1, NRP1, AGPAT4, PIK3R1, KRCC1, SH3PXD2A, ANXA1, MAN1C1, HERPUD1, PPFIBP1, PHC1, AEBP2, HS3ST1, DPEP1, POMK, STRIP2, TACR1, ZNF470, USP28, NEXN, ACHE, HAPLN1, NFE2, ADCY2, ADAMTSL4, SLFN5, SNAI3, ITPRIPL2, DCLRE1C, U2SURP, GCK, MLLT3, HSPB8, IGFBP5, MEIS3, ZNF786, ADCY6, COL9A2, CD79B, PPP1R1B, GABRA5, ZNF783, IFITM10, ARSD, SERPINI1, ZNF605, CASD1, TUSC1, GINS4, PLD5, SLC16A3, ACSF2, ALKAL1, HPN, TST, ASF1B, TEAD1, TMEM158, DISP1, ACRBP, SH2B3, MMP24, EPB41L4B, LCMT2, ADCK5, LMF1, VIPR1, HGSNAT, GADD45G, KIF17, G0S2, ANO9, SLC7A5, FAM149A, MXD4, ENOX2, SAMD14, SLC7A11, NOTUM, NAV1, TRMT5, BTBD9, ATF3, GPX3, CKLF, C12orf75, SHISA3, DDIT4, OLIG2, CTDSP1, ABHD11, GDAP1L1, PPM1N, ZBTB1, CAMK2N2, ZNF703, AFF2, KANK4, ARHGEF17, UBLCP1, PABPC4L, GADD45B, HPS6, APCDD1, SYNPO, PCK2, FZD10, TRPM7, TMEM178B, ARHGEF25, METTL4, BHLHE41, PNPLA5, MYC, DACT1, ZNF629, HRK, SELENBP1, SLC10A7, EPB41L4A, TMSB15B, STC2, BMERB1, CES3, KIAA0319, TSPAN11, ADM, RBM44, PTK2B, TESMIN, CCAR1, SVIP, NMNAT2, TAPT1, SYN1, CA12, WDR17, CCDC172, FAAH, PTCH1, TTC3, ITLN2, SCUBE3, NKD1, SENP1, MID1, CORO6, ANKRD33, TMC4, SOAT1, RGS2, IDH2, KDR, CENPB, DENND2A, NIBAN1, FBN1, FGF2, ZNF165, LRRC47, ADAMTS2, EMP2, SH3BP5L, CCN2, GPT2, PODXL, COL11A1, BCL2, E2F8, COMMD3, KCTD11, KLF4, GAL3ST1, MLXIPL, CDX1, CLHC1, ARPIN, TMEM64, SLC6A7, SLC35C1, PLPP1, JAKMIP1, LEFTY2, UBE2J1, FAM43A, NBPF20, ABCC6, SMAD5, IFIT1, TAC3, IFI27L2, CDH11, ACBD7, ZNF442, COQ9, BAHCC1, ZNF454, ST8SIA3, MGST2, IRX2, EPHA8, SMOX, LGALS1, MBNL3, ZNF268, LRRN2, ANO4, LARP7, CREB5, MTCP1, SYT15, UPP1, EOMES, STC1, KLF11, TGFB2, FLRT3, TOR4A, OSBPL5, NPY1R, ZNF248, CSPG4, BANP, HEYL, ZNF296, DYNC2I1, LAMB2, MAP10, ZNF34, ZNF135, ASAH2B, DYNC2LI1, MSC, SCAND3, VIPR2, PIGP, NCR1, EPS8L1, NKX1-2, PCDHA13, C1orf122, ARHGAP40, ENTPD1, TCEA3, ANKRD13B, CHAC1, FOSL1, CADPS, WNT5A, PRR15, BGN, PPP1R3E, KLRG1, SUN2, POLR3G, FIGNL2, ARPC4, IMPDH1, TRPM3, SEMA3E, MEIOC, NSG1, ANGPTL4, ADAMTS16, EMID1, ABCG1, UBE2QL1, PREX2, EXO5, CACNB3, GPRC5A, DACH2, KHDC4, ELF3, TGFBI, MT1G, VGLL3, IGFBPL1, TIMM23B, PIPOX, SLC1A2, COLEC12, L3MBTL1, C1S, REM2, ADGRV1, ETV1, TRPV4, MAGEA11, EPHB6, PLEKHA7, CCL26, ANXA2R, EMILIN1, PAX5, MSRB2, PPP1R15A, ARRDC2, FBXL16, TBC1D9, LGALS12, PCDHAC1, PIEZO2, MRS2, LCN10, TNFRSF10D, GRPR, DOCK4, TRIB1, ZDHHC22, PCDHGC5, NRG3, TMEM151B, CCNA1, STARD5, GDAP1, PARM1, PIM1, TMEM200A, TNNT1, GPR162, TMSB15A, CABLES2, GALNT16, CRTC1, SRSF12, POFUT4, SETMAR, PKNOX2, ASIC3, RHOV, NPPC, LMCD1, TIGD5, CDHR1, MOB3A, FGFR2, HIC1, SEMA6A, BBC3, OVCA2, LEF1, SURF4, PLAAT3, DPPA5, UTF1, PNMA2, JAKMIP2, IGIP, TTC39B, CHST7, LYST, GSTM3, JMJD1C, RRP1, CCBE1, PLSCR1, ARL11, VIM, HRC, ARHGEF39, GDA, EMX1, WDR43, CD86, ADGRG5, HES1, PRDM10, DDX25, LRRC4C, CD40, PALM, TLCD4, VASH1, YJEFN3, LRRC4B, ALAS1, RASL11A, NPY5R, NOXA1, RHOBTB2, CACNA1B, PDGFRB, CHPF2, NSUN3, THEM6, SSH1, PUS1, PRTG, MAP7D2, VASH2, PLPP3, JPH1, CCDC110, SNURF, PGBD5, SLX1A, KIF26B, DTX2, PRICKLE1, ATP1A3, PLXDC2, SH3KBP1, ID2, B2M, CFAP95, LOXL3, PITX2, GLIPR2, MAPK11, NANP, NOCT, ALYREF, EPHB1, RBAK-RBAKDN, PCLAF, ATP7A, B3GALT6, ZC3HAV1, TMEM132B, GDF15, TXLNG, C21orf58, RASAL1, FXYD6, COL5A1, PITPNM2, TMEM144, RAC2, DUSP6, SLCO4C1, ZNF436, GEN1, MACROH2A1, MITF, BRINP2, MFSD1, RBM43, FAM53A, SNTB1, ST3GAL1, LIN7A, PLAAT5, FOXO3B, SCNN1B, CYS1, MCOLN3, NPR1, CAPN7, FOSL2, HPSE, NFATC4, BAG6, TLX1, CARF, GRAMD2A, PDK2, ARC, ACP2, DUSP10, PADI3, CHRNA5, AGFG2, CERK, YPEL3, RASA4, EVX1, NGEF, C1RL, VASN, CDX4, FZD2, PNP, DNAAF9, KCNH4, TENT5B, MYB, STRA6, CATSPERQ, PGAP1, RAD17, SEMA5B, SP6, FAM47E-STBD1, PTPRD, SLC68A1, CENPQ, NYNRIN, DNAJB6, AMIGO2, SNCG, HES3, NEURL1B, PRODH, ZNF747, TSPYL5, RASA4B, MAU2, A2ML1, WLS, ZNF425, GALNT18, SPRY4, KNDC1, SULT1C2, HERC3, VAMP5, TAP2, TIE1, ERAP1, SRR, WNT10B, NEURL1, FAABTP, FMNL3, EXD3, DNAH6, MYT1, MCF2L, ATF5, S1PR1, SLC9A9, ACVR1C, SESN2, ASTN1, SUSD1, MINDY3, FAT3, CIMAP3, OAF, KITLG, KIRREL2, FABP5, HTRA3, APPL2, ZNF385A, BST2, EPSTI1, ZNF143, KIFC3, CHIC2, GTF2I, MSX1, SOX8, LPIN3, NUCB2, CLMN, ANKRD49, RASL12, CCDC92, ACOX3, BTN3A2, HMGCL, NTN1, DDIT3, YPEL1, PREX1, GRK5, CD8B, MMGT1, FBRS, GPR39, SEC31B, ENTPD8, MMAA, FZD6, ST7, MFSD6L, KIAA0408, ACCS, ZMAT4, SMPDL3A, GRIA4, FNIP2, CAPN13, HOXA1, VAMP8, VIL1, PVALB, KIF19, GATA4, C1QTNF6, RIPOR2, PHC2, PCDHB6, IKBIP, IRS4, SFXN3, ZSCAN32, TBX3, INSM1, TNNT2, PLPP7, CHODL, MT1H, PPP1R12C, ANKRD6, FIGNL1, CLDN4, AFG2A, ZNF503, CAMKV, DNAJC2, ZBTB20, CSAD, SLC1A1, GPRIN2, ZNF10, CYP2R1, ZBTB21, SEMA6C, NR0B1, SCML1, ATP10D, CA4, TCEA1, PLCB1, MAFF, B3GALT5, PSAT1, ARL4C, ADCY8, SKOR2, BCAT2, DNALI1, KCNAB2, PDZD4, PPEF2, SCHIP1, SERPINA5, GNG7, NRSN2, THNSL2, SH2D5, TBC1D23, SLC9B2, TET2, ATP8B3, MT1X, TBXT, SOX2, STOM, ZFP90, ZNF479, MYORG, ATP2A1, TMEM88, CLDN19, CLIC6, LRFN5, FGF17, SPON1, SPA17, CEBPZ, ZFP36L2, BMP2, RND3, ARSI, CNKSR1, LZTS1, RBM12, BNC2, MEGF10, PRRT3, BACH2, TRIML2, MESP1, VAT1L, CDA, MANEAL, TRIM73, COL6A3, CACNB2, CLDN1, MYCT1, LMOD1, ST3GAL6, FAT4, BCHE, PCSK9, PSKH1, PCDH10, PTH1R, PTPRN, DCLK1, PPP2R5B, IDUA, CDX2, KCNJ8, HEPH, FAM163B, AARS1, INHBE, VSTM2B, ULBP1, LEFTY1, SLC16A10, PID1, SPRY1, TSHZ3, APLNR, UGT3A1, STAT5A, HBA2, TUBB3, CPXM1, PCDHB8, COL13A1, B3GLCT, ADAMTS4, GULP1, AHR, FILIP1, FGD3, KDM4A, TLE1, EVA1C, ENPEP, INA, ESYT2, SPIRE2, SCML2, GDF3, PLIN4, GMPR, IER5L, PLK3, LRCH3, DEPTOR, MAP2, PHOSPHO2, PWWP3B, RNF144B, STX18, ZBBX, DPYSL3, TRPM2, UPK1A, PON2, GPR3
